Paper: PMC9776293
Gene lists read by software from the paper's tables and supplementary files (Rummagene). Names were converted to human gene symbols, whatever the organism studied; row order is not kept.

Column: biomedicines-10-03035.pdf-0-CAR-T
Genes (6): CD40, ICOS, CD28, TNFRSF4, CD27, TNFRSF9

Column: biomedicines-10-03035.pdf-0-CAR-NK
Genes (6): KLRK1, TNFRSF9, TYROBP, CD244, CD28, HCST

Column: biomedicines-10-03035.pdf-0-CAR-M
Genes (6): CD86, BSG, TLR2, TLR4, TLR6, CD28
